Paper: PMC9345898
Source: Rummagene, which extracts columns of genes from supplementary tables. Genes are given as human symbols even where the study used another organism, and not in the table's order.

Column: 42003_2022_3696_MOESM6_ESM.xlsx-Sheet1-Unnamed_1
Caption: of FACs sorted INSGFP/wt positive cells between HNF1A WT and KO genotypes (n = **3**)  Supplementary Data 3
Genes (142): A1CF, ABCC3, ADAMTS18, AGPAT2, AGT, ALDH1A1, ANG, ANKS4B, ANPEP, ANXA13, ANXA4, APOA2, AQP2, AQP3, ARHGAP36, ARSL, ASPH, ATP8B1, C5, C8G, CALCR, CARD10, CCDC198, CDC42EP1, CDH16, CEACAM1, CEBPA, CGN, CLDN4, CP, CYSTM1, DENND1C, DEPTOR, DPEP1, DPP4, EGFL7, ELMO1, EPS8L3, ERBB3, ERLN, F2, FABP1, FBN1, FBXO17, FGA, FGB, FGFR3, FGFR4, FREM2, FTCD, FXYD3, GALNT3, GAS7, GCOM1, GJD2, GLTPD2, GLYCTK, GOLT1A, GPC3, GPR119, GPR146, GRIA1, GUCY2C, HABP2, HGD, HK2, HMGCS2, HNF1A, HNF4A, HPN, HPSE, IGFBP1, IGFBP3, IHH, IL17RB, ITIH1, KCNH6, KIAA0040, KIT, KITLG, LAD1, LAMB3, LGI4, LINGO1, LIPC, LLGL2, LOXL2, MAB21L4, MAOB, MFNG, MGAM, MIA2, MSMB, NAALADL1, NBEAL2, NDRG1, NPC1L1, PCK1, PCSK9, PDE10A, PDZK1, PGCKA1, PLA1A, PLCG2, PLPPR3, PROC, PRODH2, PTGS2, RDH12, RFX6, S100A16, S100A6, SCRT2, SDC4, SERPINA1, SERPINA10, SERPINF2, SGK2, SGMS2, SH3TC1, SLC14A2, SLC16A12, SLC38A5, SLC39A5, SLC6A19, SLIT3, SMIM5, SMTNL2, SNTB1, SPINK1, STMN4, SULF2, TFPI, THEM6, TLR5, TM4SF4, TMPRSS2, USH1C, VIL1, ZFP36L2, ZNF280D, ZNF385D

Column: 42003_2022_3696_MOESM6_ESM.xlsx-Sheet1-Unnamed_6
Caption: of FACs sorted INSGFP/wt positive cells between HNF1A WT and KO genotypes (n = **3**)  Supplementary Data 3
Genes (110): A1CF, ABCC3, ABI3BP, ADAMTS18, ADGRF3, ADGRG6, ADRB1, ANKS4B, ANXA13, ARHGEF10L, ARSL, ASCL2, B3GNT7, BEX5, C5, CASR, CD55, CDH16, CDH18, CEBPA, CHODL, CRHBP, CRYBB1, CYP3A5, DPEP1, DPP4, DTX1, EGR1, EHHADH, EPS8L3, ETV4, FGFR3, FGFR4, FOS, FSTL5, FTCD, GABRA3, GAL3ST1, GCOM1, GJD2, GLYCTK, GRIP2, GUCY2C, HAAO, HGD, HNF1A, HNF4A, IGFBP1, IHH, ITIH1, KCNH6, KIFC3, KIT, LAD1, LAMB3, LAMP5, LGI4, LIPC, LOXL2, LRRC31, LUZP2, MAOA, MAOB, MAP3K13, MGAM, MIA2, MPPED2, MUC15, NBEAL2, NKAIN4, NPC1L1, NPNT, NSG2, NTNG1, PCSK9, PENK, PGM5, PITX1, PLA1A, PLCG2, PPY, PROC, PRODH2, PROM1, PWWP3B, RASGRP1, RDH12, SCTR, SERPINA1, SERPINA10, SGK2, SLC26A4, SLC39A5, SLC6A19, SLITRK6, SMTNL2, SULF1, TAMALIN, TM4SF4, TMEM130, TMEM86B, TRH, TRPC7, TRPM2, USH1C, VWA5B2, WNK4, ZFP36L2, ZNF248, ZNF714

Column: 42003_2022_3696_MOESM7_ESM.xlsx-Sheet1-Unnamed_2
Caption: in vitro. Volcano plot analysis of bulk RNA sequencing identified 30 up-regulated genes and 1**4**  Supplementary Data 4
Genes (16): CEBPB, CEBPE, E2F1, FOXF1, FOXJ1, HNF1A, JUN, LTF, NFE2, PDX1, RBPJ, REPIN1, SP1, SREBF1, TEAD1, WT1
